Paper: PMC10696796
Gene lists read by software from the paper's tables and supplementary files (Rummagene). Names were converted to human gene symbols, whatever the organism studied; row order is not kept.

Column: 40824_2023_471_MOESM1_ESM.docx-0-Target_gene
Caption: 18s rRNA as a reference. Primers for in vitro analyzes were listed in Table **S1**  Additional file 1: Table S1: List of primer sequences used for RT-qPCR in vitro (for human genes) Table S2: List of primer sequences used for RT-qPCR in vivo (for mouse genes) Figure S1: (A) Nitric oxide release profile analyzed with NO sensor and (B) standard curve of NO current depending on concentration Figure S2: (A) Cell images of cellular morphological changes resulting from IM differentiation. (B) The gene expression levels of renal differentiation factors by different medium (APEL and CDM) by RT-qPCR (n = 3). Figure S3: The fluorescent images for (A) dEV and ?(B) IM incorporation into PMEZ scaffolds using confocal microscopy. Green: DiO-labeled dEVs, Blue: Hoechst-labeled IM (Scale bars equal to 40 µm) Figure S4: (A) The gene expression levels of LHX1 in IMctrl, IMdF, and IMdEV_2D by RT-qPCR (n = 3). (B) The gene expression levels of LHX1 in IMctrl, IMdF, and IMdEV_3D by RT-qPCR (n = 3). Figure S5: (A) The fluorescence-based immunohistochemistry of AQP-1 expression of scaffolds at 2 weeks after implantations (Scale bar: 100 µm). (B) The fluorescence-based immunohistochemistry of Nephrin expression of scaffold at 2 weeks after implantations (Scale bar: 100 µm). Figure S6: The gene expression levels of pro-inflammatory factors (TNF-α and IL-8) on the mouse model at (A) 2 and (B) 8 weeks after implantations (n = 3). Figure S7: The fluorescence-based immunohistochemistry of KIM-1 expression of scaffolds at 2 weeks after implantations (Scale bars equal to 100 µm) Figure S8: The development of renal differentiation
Genes (8): SIX2, HOXD11, HOXB7, LHX1, WT1, PAX2, OSR1, GDNF
